Paper: PMC9623116
Gene lists read by software from the paper's tables and supplementary files (Rummagene). Names were converted to human gene symbols, whatever the organism studied; row order is not kept.

Column: Table_1.xlsx-SuppTableS1-CalciumToolkitGenes-Unnamed_1
Caption: The Ca2+-toolkit encoding genes were queried as gene sets grouped according to function (see **Supplementary Table S1**)  Click here for additional data file
Genes (24): ATP2B1 TRPC1 CASQ1 CAMK1 ITPR1 PIEZO1 RYR1 TRPM1 STIM1 VDAC1 TPCN1 PRKCA SLC8A1 P2RX1 CACNA1S ORAI1 TRPV1 PPP3CA MCU PLCB1 S100A1 GRIN1 CALR CHRNA1

Column: Table_1.xlsx-SuppTableS1-CalciumToolkitGenes-Unnamed_2
Caption: The Ca2+-toolkit encoding genes were queried as gene sets grouped according to function (see **Supplementary Table S1**)  Click here for additional data file
Genes (23): MICU1 PIEZO2 CACNA1D CAMK1D TRPC3 S100A2 CHRNA2 SLC8A2 ITPR2 PLCB2 TRPV2 VDAC2 TRPM2 P2RX2 TPCN2 RYR2 ATP2B2 ORAI2 CASQ2 GRIN2A PRKCB STIM2 PPP3CB

Column: Table_1.xlsx-SuppTableS1-CalciumToolkitGenes-Unnamed_3
Caption: The Ca2+-toolkit encoding genes were queried as gene sets grouped according to function (see **Supplementary Table S1**)  Click here for additional data file
Genes (21): S100A3 RYR3 VDAC3 MCOLN1 GRIN2B ORAI3 TRPC4 ATP2B3 TRPM3 SLC8A3 PLCB3 PRKCG PICALM PPP3CC P2RX3 MICU2 CAMK1G ITPR3 CACNA1F TRPV3 CHRNA3

Column: Table_1.xlsx-SuppTableS1-CalciumToolkitGenes-Unnamed_4
Caption: The Ca2+-toolkit encoding genes were queried as gene sets grouped according to function (see **Supplementary Table S1**)  Click here for additional data file
Genes (18): PPP3R1 ATP2B4 TRPV4 CACNA1A CRACR2A CANX CAMK2A MCOLN2 MICU3 TRPC5 S100A4 TRPM4 CHRNA4 PLCB4 PRKCZ GRIN2C P2RX4 SLC24A1

Column: Table_1.xlsx-SuppTableS1-CalciumToolkitGenes-Unnamed_5
Caption: The Ca2+-toolkit encoding genes were queried as gene sets grouped according to function (see **Supplementary Table S1**)  Click here for additional data file
Genes (18): MCUR1 PRKCD MCOLN3 CHRNA5 CACNA1B TRPV5 SLC24A2 TRPC6 PPP3R2 S100A5 ATP2A1 TRPM5 P2RX5 GRIN2D PLCG1 CAMK2B MS4A12 PLN

Column: Table_1.xlsx-SuppTableS1-CalciumToolkitGenes-Unnamed_6
Caption: The Ca2+-toolkit encoding genes were queried as gene sets grouped according to function (see **Supplementary Table S1**)  Click here for additional data file
Genes (15): P2RX6 PLCG2 TRPM6 S100A6 ATP2A2 CHRNA6 TRPV6 TRPC7 CALB1 SLC24A3 CAMK2D SMDT1 GRIN3A CACNA1E PRKCE

Column: Table_1.xlsx-SuppTableS1-CalciumToolkitGenes-Unnamed_7
Caption: The Ca2+-toolkit encoding genes were queried as gene sets grouped according to function (see **Supplementary Table S1**)  Click here for additional data file
Genes (14): GRIN3B PRKCH SLC24A4 CALB2 TRPM7 ATP2A3 TRPA1 CHRNA7 PLCD1 S100A7 CAMK2G CACNA1G P2RX7 MCUB

Column: Table_1.xlsx-SuppTableS1-CalciumToolkitGenes-Unnamed_8
Caption: The Ca2+-toolkit encoding genes were queried as gene sets grouped according to function (see **Supplementary Table S1**)  Click here for additional data file
Genes (11): TRPM8 CHRNA9 PKD2 CAMK4 CALN1 ATP2C1 SLC24A5 PRKCQ PLCD3 CACNA1H S100A7A

Column: Table_1.xlsx-SuppTableS1-CalciumToolkitGenes-Unnamed_9
Caption: The Ca2+-toolkit encoding genes were queried as gene sets grouped according to function (see **Supplementary Table S1**)  Click here for additional data file
Genes (10): CAMKK1 CACNA1I ATP2C2 SCIN PLCD4 SLC8B1 S100A8 PKD2L1 PRKCI CHRNA10

Column: Table_1.xlsx-SuppTableS1-CalciumToolkitGenes-Unnamed_10
Caption: The Ca2+-toolkit encoding genes were queried as gene sets grouped according to function (see **Supplementary Table S1**)  Click here for additional data file
Genes (5): PKD2L2 S100A9 CAMKK2 CHRNB1 PLCE1
